Source: Rummagene, which extracts columns of genes from supplementary tables. Genes are given as human symbols even where the study used another organism, and not in the table's order.

Genes (6): BAD, BAIAP2, BRAF, CALM2, CSNK2A1, MAPK3
Column: npjbcancer201634.nxml--Gene
Caption: ER+, or ER− breast cancer after adjustment for multiple testing (α=3.0×10−4, Supplementary Table 1). **Table 2**  Association results of genes with P⩽0.01 with overall, ER+, and ER− breast cancer risk in the AMBER ConsortiumBAIAP2CALM2CSNK2A1BRAFBADMAPK3

Paper: PMC5142758
